Paper: PMC8383422 (part 1 of 2)
Gene lists read by software from the paper's tables and supplementary files (Rummagene). Names were converted to human gene symbols, whatever the organism studied; row order is not kept.

Column: 40364_2021_317_MOESM6_ESM.xlsx-let-7c-5p-Target_gene
Caption: predicted mRNA targets of miRs identified in the models is shown in Supplemental Table **6**  Additional file 6:
Genes (1192): FRAS1 SENP2 NAA30 BZW2 MSANTD3 GDPD1 TLNRD1 RIMS3 RPUSD2 GOLGA4 ETV3 NKAP ADGRL3 APBB3 FZD3 DUSP4 SLC16A14 ADAMTS15 CHD4 HBEGF YY1 NHLRC3 ZC3H10 GPC4 TRPM6 HCFC2 KLHL23 ZNF879 ZBTB5 TAB2 FZD4 STAB2 FNDC3B DENND11 ARRDC4 IGDCC3 ALDH6A1 SNAP23 ONECUT2 PCDH19 ANKRD52 SPRYD4 DNAJB9 LINGO1 LTN1 NAP1L1 ZC3HAV1L RSF1 ZSWIM4 CDYL CANT1 ARHGEF15 E2F6 SEC31B ZNF10 NNT AASS CD86 CACNG4 SULF2 ITGA1 DUSP1 TGFBR3 PBX1 MARCHF9 PAPPA THOC2 ARL4D ARMC8 STARD13 NME6 FHIP2B EDEM3 RTCA AGO3 CCSAP BACE2 USP47 SCN8A ABCC5 SBNO1 TMOD2 ZBTB37 ZNF200 THBS1 ATG16L1 DNAAF9 GABBR2 UHRF2 WNT1 CDK14 SMIM3 VEZT UTRN RIMKLA SLC16A9 ITGB8 KDM3A MVB12B FBXO21 WASL DNAJC10 CILK1 AKT2 EIF2S2 ACVR2A WAPL ATP2A2 BTF3L4 RCSD1 SLC45A4 TNFSF9 ADCY9 MAP3K1 HOXD1 TNIK NID2 FOXP2 PRR14L TMC7 MFAP3L DAB1 TOB2 RAB8B KLF9 LRRC20 PCYT1B SH2B3 RRP1B COL4A6 SCN11A PLEKHA3 SLC60A1 SWT1 UFM1 CDC34 COL9A3 ARHGEF7 ZNF473 HIPK2 LPGAT1 COL1A1 NEMP1 E2F2 FNIP1 CACNB4 SLC6A1 PBX2 MBD2 PLXNC1 TRIM67 ZNF354B DHX57 GDAP2 GABRB1 ADAMTS5 ZCCHC3 TUSC2 MGA TSPYL5 SLC4A4 SP8 ACVR2B TIA1 HABP4 SBK1 PXT1 OSBPL3 LSM11 ADAMTS14 SLC52A3 LRIG2 SNX6 CDCA8 BTBD3 GALNT15 PLEKHH1 LOXL4 KIAA1549 SMUG1 ZNF644 KCNC3 NSMCE2 CNTRL PEG10 DNAJC1 DNAJB14 FBXL19 RRM2 YOD1 KHNYN DCUN1D2 DPYSL3 CECR2 CPEB4 CDC25A ARID3A ZNF566 STK40 GOLGA7 ABCC10 CMTM6 FAM43A CLP1 DIAPH2 PBX3 RALB UTP15 UBE2G2 DZIP1 PKN2 SLC22A23 CYB561D1 SENP5 LYSET CACFD1 SMAD2 CNOT2 NOL4L TMED5 ZBTB16 CEP135 CSRNP3 SEMA4F PGRMC1 IQCB1 KCNJ6 B3GAT3 CCR7 CCL3L3 ZNF341 FKRP ETNK1 SUV39H2 TBX5 PCYOX1 ARPP19 MLLT10 WDR37 CRK KCTD21 MTUS1 TGFBR1 PDPR PKIA DENND6A BMP5 SLC6A15 PAX3 NLN CRTAP NME4 MYO5B NEXMIF PLD5 NKAPD1 FAS MYORG NCOR1 SAMD12 SALL4 LIMD1 PUDP DYRK2 TMX4 PTAR1 ATP8B4 PLAGL2 EMB CHRD SOCS7 EFHD2 TET3 TMTC3 RAG1 ZKSCAN5 BLOC1S6 PLPP6 SLCO5A1 MAPK6 SLC66A1 SMC1A SH3RF3 GIPC1 ATOSB ACVR1C NAA20 USP44 CLOCK YTHDF3 ZSWIM5 ABL2 MAPK1IP1L CDKN1A DAPK1 ASAP1 GHR GK5 MAP4K4 AIFM1 IL6R LIN28B EGR3 NAPEPLD PPTC7 ZNF689 TMPRSS2 PITPNM3 IL10 DST PIGU CEP85L MTRES1 KATNAL1 PRRX1 PDZD8 EZH1 SMIM13 GRAMD1B SLC9A9 SEMA4G PRLR ATAD2B KCNK6 DIPK2B PLXNA2 PALD1 PPP1R12B SYNJ2BP SOWAHA IRGQ PHACTR2 NALF1 ZNF362 SCN4B MLXIP SPINDOC RAB3GAP2 SPIRE1 IGF2BP2 EIF5B ERGIC1 GABRA6 SPEG RASGRP1 GRIN2B SLC10A6 CYTH3 DORIP1 TTC31 BZW1 CADM2 VCPIP1 PLEKHA8 SMARCAD1 GDF6 NEDD4L CACNA1I MYCN RALGPS1 FRMD4B IKZF2 TPP1 GNS IGSF1 VANGL2 DPF2 FAM135A LIN28A KCNC1 MAP3K9 COL15A1 RBFOX1 XYLT1 ANKRD33B FAXC ZNF74 COL5A2 NCBP3 POC1B-GALNT4 HELZ POTEE PLEKHO1 TMEM26 GPR63 OSTF1 KMT2D MRS2 KPNA1 DDX19B RNF152 SUB1 BEGAIN AAK1 PACS2 TMEM121B KIF21B DTX4 LZIC CLDN12 CDV3 CHRNA7 ADAMTS8 CARNMT1 CPA4 ARL5A ADIPOR2 IGF2BP1 KCTD10 NKD1 TRIM41 ABHD17C MAP3K2 EDA POLR2D CDK8 IGF1 PGM2L1 MEX3A ERGIC2 SLC12A9 CSNK2A1 HAS2 CPEB1 STARD3NL MIEF1 ENTREP2 RGMA USP12 SLF2 TSPEAR XKRX VAV3 PARM1 PDE12 SCYL3 LIMK2 RFX6 DTX2 HECTD4 GTF2I MYCL KMT2E TBKBP1 SULF1 MXD1 SLC25A32 CCL3 ZNF512B WNK3 CCNJ ACER2 NUMBL APC2 AKAP5 RGS16 HDX MAP3K13 DYRK1A ZNF275 TECPR2 WDFY4 USP32 DOCK3 NRK MGLL ZNF202 ZNF783 HTR1E HIC1 MGAT4A KLHL6 LIMD2 GALE SLK CCNJL IMPG2 HIP1 ULK2 EPHA4 VSTM5 REEP1 RICTOR STARD9 JOSD1 GEMIN7 PDGFB TTLL4 NOS1 STX3 P2RX1 SESN3 POLR3D IDH2 HOXB1 ZFYVE26 GXYLT1 KCNA6 SKIL KCNC2 TSC22D2 ZNF620 LUC7L3 LIPH SOCS4 RAB40C FRMD5 ATP6V1C1 ALPK3 HIF1AN INTU CLASP2 PRR18 GPATCH3 ZC3H3 C19orf47 SAP30L TTL ADRB3 SREBF2 STRN SYT2 E2F5 RTL9 BEND4 DCAF15 NOVA1 MED6 PRKAR2A TP53 NLK IGDCC4 PLA2G3 SACK1G SLC30A6 GPR137 ERCC4 L2HGDH MEF2C EGLN2 PCGF3 CHD7 G3BP1 KLK10 ATG4B IKBKE SCUBE3 ZNF652 CCDC144A ADRB1 POTEM TXLNG ACVR1B DDI2 MSN GPR26 BDP1 NXT2 RASL10B ARK2C PIAS4 USP38 KCNV1 ARHGEF38 RAB30 ARID3B PANX2 DCAF8 ACP3 SOST CTIF GPR132 KATNBL1 ATXN7L3B THRSP KIF2A CRY2 PAX2 ZPLD1 C3orf52 PI4K2B A1CF TSPAN18 RSPO2 STYX SFT2D3 RUNX1T1 SFMBT1 SLC5A6 GREB1 CPEB3 COL4A2 RDH10 ERO1A ESPL1 ZNF70 GREB1L TAOK1 YPEL2 TOR1AIP2 YAF2 GJA9 FRS2 CPED1 GNPTAB ELP1 CEMIP2 GPR61 ARL6IP6 LBR ZNF740 SNX1 OLR1 IRS2 ATXN7L3 ELK4 RBMS1 AMMECR1L EPHA3 RCN1 UNC5A RDX DSG3 ETNK2 CBX5 B3GNT7 ZNF282 NR6A1 BCL7A PLEKHG7 GRIN3A ITGB3 VSNL1 DUSP7 BLOC1S5 KCNJ11 DUSP22 ZNF280B SALL3 HOOK1 NRAS DMP1 SEMA4C EIF2B2 ISLR GPATCH2 ARHGAP20 POTEG CCNY RAB11FIP4 KCTD16 KCTD17 WARS2 MTMR3 STEAP3 HOXA9 SLC25A18 INPP5A SEC16B RGS17 SEC14L1 VPS26B COL9A1 SYNCRIP ZNF322 SIRAL2 AMER3 SOCS1 TMEM167A SLC8A2 LONRF3 EDN1 GCNT4 OTOF PRMT2IP XKR7 DKK3 LRIG3 POU2F1 ST3GAL1 SREK1IP1 HIC2 COL3A1 KCNQ4 TARBP2 RNFT1 STX17 HAND2 DARS2 TEAD3 ARL5B MEF2D SSH1 ARFGEF3 PPARGC1A KCTD15 UBN2 CRCT1 SPOCD1 XK RORC PHF8 AGO1 PAG1 NDST2 COL11A1 CPEB2 CDH22 MPST FSD2 C8orf58 SLC6A5 HOXA1 SLC30A7 ARHGAP28 FBXO45 FOXP1 INTS6L TRABD DDX19A SLC26A9 TMEM143 HDLBP POGLUT1 INSR GAB2 TGDS ERP29 TEX261 ARG2 PIK3IP1 KCNC4 FBXO30 TRIOBP CCL7 GNAL BCAP29 RAVER2 MARS2 PAK1 ZNF784 CNOT6L GOLT1B MON2 P4HA2 KLHL13 CYP46A1 RIMOC1 FNIP2 FSTL4 CBX2 KIAA0930 HS2ST1 ANGPTL2 CTPS1 FGF5 SMARCC1 NTN1 STXBP5 INTS2 CCDC71L NYNRIN SOX13 STIMATE DAGLA BIN3 XKR8 ACER3 PTPRD OTUD3 B3GAT1 INO80D LCOR LDB1 KLHL36 GAN ADRB2 COL4A1 SPRED3 PIGA FAM234B MYRIP THAP9 CCDC141 PCTP SLC35D2 ATPAF1 ZNF391 BRWD3 KLHL31 TRIB1 SLC20A1 PARP8 DMD FGD6 PLXNA4 CLPB SREK1 CAPN3 RASL10A EXOC5 USP49 STOX2 AEN SCD USP6 AGO4 GAREM1 SLC31A1 PLXND1 CCNT2 ZBTB39 IGF2BP3 ICMT GRIK2 MDFI FNDC3A NIPAL4 PSENEN CPD CRB2 MAPK8 EOGT MOSMO RNF7 CERCAM MEGF11 ZBTB10 SOX6 KIAA1958 BAHD1 CLCN5 CACNA1E SPATA2 TRHDE MIB1 CERT1 LEPROTL1 KREMEN1 TET2 LMX1A UGCG SYT1 MSI2 DNAL1 MATCAP1 CBL BMP2 COIL PRPF38B WNT9A MYO1F C1GALT1 VASH2 HMGA2 PRDM1 SLC10A7 RNF44 TSC1 AGAP1 ZNF451 BTBD9 NSD1 BCL2L1 HTR4 PAWR TRANK1 TMEM233 CNNM2 CALN1 OSMR CTNS ASPNAT APBA1 NIPA1 ITSN1 PRKAA2 NEK3 TMEM65 NHLRC2 DNA2 SLC30A1 ZNF462 CDIN1 RNF170 YBX2 SRGAP1 SLC25A27 CASP3 NGF ATXN1L C9orf40 PLCXD3 CCNF LRRC8B OTUB2 DLGAP4 CFL2 HNRNPA1 BTG2 LIPT2 PPP3CA MED28 SMCR8 BSND ZNF516 AHCTF1 POGZ ZBTB8B BMPR1A NKIRAS2 FARP1 PALM3 SNX30 S100A8 ABCB9 HAND1 SKIDA1 CASK B3GALT1 PXDN GALNT4 GRPEL2 SNX16 SURF4 SPATA13 XPOT SEC14L5 SCARA3 SLC38A9 KCNJ3 BNC2 FASTK IGF1R CHD9 PSORS1C2 RBPJ MICAL2 PRKAB2 IL13 CEBPD SESTD1 RAB15 SYT7 DDN ZNF24 GABPA MMP11 CDK6 TMEM178B MED8 GPR156 WNT9B ONECUT1 IPO11 HIF3A TUT4 LRRC59 TRIB2 CCND1 FREM2 PPP1R16B CASP5 LRATD2 GPR157 ICOS MEIS2 RNF20 GPCPD1 TRIM71 DUSP16 GOPC HSPE1-MOB4 ZNF354A SLC7A14 STRBP GRK3 SCRT2 DVL3 VCF1 DPH1 ANKFY1 MTDH STAT3 SLC25A4 DNAJA2 SUCLG2 AKAP19 EIF4G2 DCX COL14A1 DUSP9 FBXO32 MAP3K3 COL1A2 PEX11B CELF1 GPR137C PURB HK2 POU6F2 KCMF1 RUFY3 COL27A1 KLF8 SLC25A24 GALNT2 DLST WDFY2 LRFN4 MBTPS2 CRBN TENM2 CHSY3 ALKBH1 CTDSPL2 PCDH20 LCORL TSPAN2 TNFRSF1B TFR2 PPP2R2A TMEM135 HOXC11 SLC30A4 LMLN GAS7 NEFM FIGN PTAFR ZNF774 DLC1 SNN LYVE1 DICER1 ZBTB26 BSN GALNT1 TIMM17B PPARGC1B NPEPL1 KPNA5 NUP155 GSG1L DCUN1D3 PMAIP1 BCAT1 ADAM15 LGR4 IPO9 HLF COL4A5 USP21 XKR4 CGNL1 ROBO1 ANKRD46 TAF9B RB1 BBX RANBP2 CBARP ONECUT3 GJC1 FGF11 FAM222B SLC1A4 TTC39C CALU MAP4K3 IGLON5 RRAGD TMEM41A GLRX CCND2 CALM1 TASOR HECTD2 ZNF641 ZNF710 SRGAP3 FADS3 MEIS1 DPH3 CYP19A1 PIK3CA ATP2B4 CCL3L1 CD200R1 TMEM234 PLD3 GATM GRID2IP LBH KPNA4 WIPI2 TXLNA UGGT1 PRSS22 ACAP3 CHRFAM7A PYGO2 MTMR12 CEP164 EEF2K GYG2 XRN1 KLHDC8B RPS6KA3 GPAT4 MDM4 SDK1 AMT PDSS1 DCPH1 SCN5A MBTD1 APPBP2 AP1S1 RIOK3 CASKIN1 STK24 MOB4 RNF217 ST8SIA1 FASLG PRDM5 CBFA2T3 ELF4 CHST3 SLC2A12 BACH1 LRRC10B SPTBN4 ATP2B3 CHUK DPP3 TMPPE CHIC1 SLC16A10 RBM38 NEK9 SRD5A3 ANKRD28 SNX17 CPM VGLL3 EEA1 GNG5 RBMS2 TNFAIP3 PDP2 RAB22A USP24 ENTPD7 REL ELOVL4 CPSF4 ZNF583 NCOA1 MYCBP AKAP6 ERCC6 RBFOX2 THRA RADIL ZNF697 PTPRU HMGA1 AFF2 PRORP PXMP4 RAMAC PPP1R15B SECISBP2L TMEM255A PDHB GALC SYT11 SLC60A2 MIOS CDC42SE1 AMOT ADAMTS1 CCDC93 SLC5A9 RNF38 COL24A1 ACSL6 PLA2G15 CEP20 PARD6B

Column: 40364_2021_317_MOESM6_ESM.xlsx-17-5p_20b-5p_93-5p_106b-5p-Target_gene
Caption: predicted mRNA targets of miRs identified in the models is shown in Supplemental Table **6**  Additional file 6:
Genes (1381): XKR4 PHC3 KLHL20 COL19A1 CCNG2 FRS2 UBASH3A CD274 POPDC1 FGF12 SYT7 ARSJ NRBP1 PPM1A RETREG2 RHOC TGOLN2 NCOA3 PARD6B NEUROG1 METAP1 NHS B4GALT6 OSBPL5 SLC6A9 TRIM37 CCDC50 ROCK2 SYAP1 LIMK1 NHLH1 KLHL36 UCP3 ST8SIA3 HECA C6orf62 FAM177A1 FRK TMEM64 ADAMTS5 HTR2A HSPA8 SLAIN2 JAK1 KCNS2 SHOC2 ZBTB8A ZBTB20 PIP4K2C SOBP SEMA4G PURA DYNC1LI2 AFF1 CYP2U1 L3MBTL3 MKLN1 ASXL3 KIF26B NBEAL2 SMOC1 MOSPD2 LRP12 SRGAP3 TBC1D15 TMCC1 FGD4 PLS1 RAPGEF2 ARHGEF28 G3BP1 WASF3 FAT4 RPS6KA1 IP6K1 E2F3 UNKL ITGB6 TTC9 TCF4 TNS1 ATG14 TMEM200C TRIM36 MLLT6 C2CD2 MAP3K3 MIMS1 APCDD1 SEMA7A BBX TRIP11 FOXJ2 ST6GALNAC6 BICRAL THBS2 YES1 TBC1D8B MCL1 ZBTB4 SPTY2D1 CEP170 NR2C2 ARL4A SCAMP2 BCL6 CNGB3 PAK5 SLC39A9 PTPRD ELK4 TBC1D9 LCOR ZNF280B GDA TNRC6B DCBLD2 FAM13C ARHGEF7 HMGA2 CHD9 ZBTB33 LAMTOR1 HOOK3 ZNF652 C2orf69 RRAGD ATL3 MARCHF4 PPP2R2A TMTC1 FBXO28 COX20 RUNX3 CXCL8 PDS5A ZFP91 RASSF3 ATOH1 SLC30A3 ELOA TP53INP1 GINS1 SLC2A4 MARCHF8 ZBTB9 ACVR1B EIF4H CCDC25 LRRC40 ANKRD9 ITFG1 FAM216B MTERF4 RPS6KA2 TLR4 LPGAT1 EPHA5 SLC11A1 POLR3G PDK3 FBXO39 SACK1F FHIP2B GPR37 SAMTOR SLC5A3 SLC17A7 MAPK1IP1L IL25 TAFA1 CRIPT SQSTM1 SIRPA GGCX MYO9A ZNF2 KLF3 RORB NPAS3 DCUN1D3 MAP3K2 EXT1 CSF1 GALNT10 MAPRE3 TTC7A TRIM32 TCF7L1 SASH1 LRATD2 SLC30A1 SLC9A2 MARCHF6 CABLES1 HP1BP3 CASP9 USP24 CORO2B SMURF1 RIMKLA GJA1 RORC PGM2L1 MAPK1 EXPH5 PPP1R3G BICC1 ZFAND4 ATXN1L TRAPPC14 KLHL15 MOSMO ONECUT3 DLGAP2 ENPP5 ZNF704 LRP1B RAB11FIP1 CNOT7 QNG1 ZNF74 NUP35 CDCA7 FNBP1L RASA2 UBE2J1 KIAA0232 ARHGAP35 PCDHA5 FGF5 PLCB1 JPT1 DGKQ AAK1 TBL1X NHLRC3 QKI UXS1 TBC1D2 PER1 DOK6 ATXN7L1 RAB11FIP4 TMEM168 SMOC2 TIMP2 ISM1 FRRS1L EFNB1 MSL1 FLT1 SLC30A5 SHF CHST7 DNAJB9 NBL1 LIN52 CEP57 FAM131B PCDHA3 DCAF8 SLC24A4 SLC35F3 HMGB3 DNAL1 BRD4 M6PR AP3D1 NIBAN1 VWA7 S1PR1 EIF5B PHF6 GLIS3 TMEM25 FBXL5 TIAM1 FAM222B GOSR1 PON2 SETD7 GPR137C SLC25A44 PPP2CA ATE1 PLCXD3 TADA2B IL1RAP TMEM127 REEP3 STXBP5 TANC2 ADAR EPHA7 TMEM123 ZNF367 FOXL2 ABL2 OSM SFMBT1 PTPRJ NHSL3 DAB2 RAB5B FAM13A USF3 EIF4G2 SORL1 ABI1 KCNB1 MAP3K8 NKX3-2 MCF2L ABCG4 CREB5 E2F1 NIN C3orf38 DPP3 QTMAN GUCY1A1 CMPK1 SLC25A27 PTGFRN ZNF800 SLC25A36 TMEM231 KCNJ10 NDEL1 TOLLIP MASTL DPYSL2 PKIA EPHA4 LDLRAP1 NCEH1 KMT5B RAB21 SLK FAM168A RACGAP1 JOSD1 SNX12 ARHGAP12 ACER2 TRPV6 NEK10 SKI PTHLH SLC29A2 ARHGEF18 SPRY4 ATP11A BZW1 SKOR1 CERS6 NABP1 CREBRF UBE2W PAF1 E2F5 PTGDR MECP2 RBL2 DYRK2 ZBTB41 PLEKHA8 ARAP2 CEP120 GPC6 NKIRAS1 DRD1 RGL1 CRY2 ETV1 RLIM TIMM8B MYNN MAPK4 TSR1 PAFAH2 EGLN1 PKD2 GPLD1 NEUROG3 ITPKB GRIN2B UBFD1 PDLIM5 CELSR2 GIGYF1 UBC TRIM71 MAP3K1 TBCEL BTG2 LYST ACIN1 MIER2 IL17RD DENND5B STRBP CIT PURG CHRM2 FAM117B NR4A2 REPS2 CMTR2 PLAG1 RHO RBMS1 SAMD12 STEEP1 MINK1 FRMD4B SULF1 ZNF217 NEUROG2 CAPN7 FAM199X GMPR ZNF827 EGFR PRR16 AJAP1 CCND1 ARHGEF10 SLC4A7 DSTYK MYLIP FRMD4A CTDSPL TSPAN9 FJX1 PCYT1B SIPA1L3 CCL1 VPS26A FBXL3 SMIM14 REV3L FNBP4 PANK3 CEP97 DORIP1 PPP6R2 ITPRIPL2 ST3GAL1 TNFRSF21 ARMC8 ST6GALNAC3 REST CENPQ MED6 PRR14L ZFPM2 DUSP8 TBC1D20 HLF SERTAD2 PDPR SYNM HECTD2 TRPC4 NEK9 PRDM6 HS3ST3A1 RGS9BP PCDHA1 APPL1 EDA2R SOCS6 RPS6KA4 ANKRD52 HABP4 CANT1 SLC67A2 ERC1 LHX8 ANKRD50 KRT81 BAHD1 UHMK1 TSHZ3 COQ2 DERL2 RIMS2 CAPN15 ESR1 DNAJC27 PHAF1 MFN1 PIKFYVE MBNL3 SRPK2 ITGB8 SOX4 ANKRD33B LYSMD3 TROAP RPS6KA5 EIF2S1 PCDHA9 CUL3 SS18L1 MED12L BRMS1L SUSD6 EPHB4 MBD2 PREX1 KIF1B IGSF10 FXR1 KLF11 CDC40 SLC40A1 PKD1 NETO2 FAM219B WNK3 DPF3 NIBAN2 TAOK3 ZBTB14 EPGN DMRTA2 TENM1 SMAD5 YPEL4 PCDHA11 C15orf61 SLC48A1 RBL1 PPARA POFUT1 SSH1 TGFBRAP1 RAB11FIP5 IPCEF1 RAB30 TP53INP2 EPAS1 OGA NKX2-2 PIP4K2A MAP3K9 VTI1A PFKP IPMK TXNIP CNNM2 YOD1 PRR12 SRCIN1 EEA1 LITAF KLF12 KMT2B CEP128 UNK HYCC2 KLF9 PCDHA10 RPA2 MIER3 PDGFB CDH24 SAR1B GAD2 CIC CHD5 MYT1L CSNK1G1 DAZAP2 FBXW11 TMEM100 UEVLD GPD2 SLC33A1 TP73 OTUD3 FIBIN RPP14 NPLOC4 IRF9 NANOS1 AFF4 CCND2 ZNF532 BCL11B ADRA1B EMSY NTN4 CDC23 PGP CLUH CTSA SP8 FOXF1 PSMB5 ZNF202 SOCS7 BHLHE41 ZBTB6 MMP2 PHIP FICD CDH19 BTG1 SATB1 NOL4 DDHD1 CROT SIRT7 ANKRD13C TPRG1L PHTF2 NFIB ATG2B GABBR2 SSX2IP ZNF362 SENP5 CAPRIN2 AKAP11 GCNT4 FBXO31 HIVEP3 RCOR1 STX6 APBB2 LDLR GAREM1 MTSS2 NAPEPLD ZNF697 PKN2 SUMF1 BTBD7 PTPN21 MFN2 ZDHHC8 ZC3H12C SPOPL MAP3K11 WDFY3 ATG7 AFG1L RBM24 DSG4 PPP6R3 RAD23B SYNE1 MAK16 SERP1 INO80D STYX ARHGEF11 RSBN1 PTCHD1 ZBTB18 RNF6 SLC71A1 MIDN ZNFX1 RB1 CRTC3 ANO6 TRIM66 RYBP CAPRIN1 NCKAP5 PLPPR5 CHD2 STK11IP PAFAH1B1 TTPAL CRAMP1 TXLNA ADGRD1 MARK4 PAFAH1B2 TANC1 NSD2 TAOK2 CCNT2 BMP2K TCF21 YPEL1 MICAL3 RPS6KA3 ZDHHC9 GNA11 WFS1 CXCL14 OPCML ZHX2 CSGALNACT1 TAGAP ENTPD4 KATNAL1 KCNK10 PPP1R21 ZNF385A XIAP INTS6 ASXL2 ACVRL1 FBXO21 ARHGAP1 RAPGEFL1 SNX21 PPARD IPO9 ANKRD29 WEE1 NFAT5 WDFY2 UBN2 PSEN1 RASSF2 FITM2 MCC DDX5 PCMTD1 PGBD5 PIGH CD69 AJUBA ANKIB1 ATAD2 WWC2 MEX3D TMEM167A PEAK1 UNC80 NBEAL1 SV2B CLOCK PLSCR4 BICD2 SLC46A3 MAST3 VASP SLC45A4 SH3PXD2A KLF10 PPP1R15B KIF3B NSD3 PCDHA4 SALL1 DIP2A APP USP6 DIP2C FASTK SAMD8 LHX9 HAS2 TMEM50B TNRC6A FURIN FGD5 IQSEC1 PFN2 NAA30 SLC4A4 FMNL3 LAMP5 SHANK2 MAP3K12 LAMP1 EFNB2 KDM6B GNB5 GID4 TMX3 RGS4 PANX2 GAN SYNCRIP ALX4 KLHL2 IGF2BP1 PSD COL4A3 PFKFB3 VANGL1 TNFAIP1 USP47 AGO3 RSRC2 DNM2 SRGAP1 BNIP3L MAGOHB CNOT6L RORA ZNF805 NR4A3 RGMA RASL11B BCL2L2 SRSF12 WAC FOXB1 ZNF236 DAB1 LAMA3 AGO1 CSRNP3 SMAD6 ATP1A2 CAMK2N1 KLHL28 ITGA4 STAT3 MICOS10-NBL1 PXYLP1 ABHD5 ITCH OCRL CSNK1A1 IQSEC2 LHX4 INO80 SNX9 SEMA5A BID MXI1 U2SURP HIF1A HCN4 RB1CC1 ZBTB37 PARP6 DOCK4 HBP1 PRDM12 UBASH3B MKNK2 ANKH UBXN2A TET2 CLIP4 MBD5 EZH1 THRA CACUL1 MRTFB URI1 FAIM2 FEM1C ERBB3 GAB1 SNX8 PCDHA13 ABHD2 MSMO1 ISM2 CAMK2N2 ORMDL3 PALLD ICMT SLC16A12 STARD4 MAP3K5 RBM20 DNAJC28 CREB1 ZFP3 ANKRD28 CNNM3 ATOH8 ENTREP2 FRMD6 ZBTB7A TIPARP DUSP2 DENND11 HPS5 AGFG2 AHRR ARHGAP31 MTURN FZD3 SLC36A1 PDE3B C6orf120 CRIM1 TMEM132B NTN1 FNDC3A HOXA2 ZNF597 SLC22A23 VPS13C CC2D1A ANKRD12 IL1RAPL1 USP31 MID1 ATP2B2 PDCD1LG2 ACSL4 SGTB NUBP1 STK17B FAT2 DNAJB6 PTBP1 HMBOX1 KIAA0513 TPPP RAB22A ARL1 NEUROD2 FGF4 AEN EIF5A2 HS3ST5 NTNG1 SCN2A GIT2 LUZP1 TNRC6C SKIDA1 ARHGAP26 TACC1 FBXO10 STC1 MYCN AKTIP VASH2 CCSER2 EFCAB14 DPYSL5 ATG2A C3orf70 PRKACB EREG NAV2 RUNDC1 GOLGA1 DENND10 RAB10 TWIST1 GINM1 CYB561D1 TWF1 GNS PCNP RAPGEF4 KAT2B ZC3H7B JCAD PTEN SCD5 SP9 PLEKHO2 ZBTB43 CDK6 RUFY2 PPP1R3B KPNA3 PHLPP2 TRIP10 BAG2 UBR5 CADM2 TTC39C MYCL PEX5L BMP2 SIK2 LIF FAT3 FYN NRSN1 RAB12 TGFB1I1 LAPTM4A ZNF148 GPR37L1 PLEKHM1 MAT2B CBX8 POU6F1 RBM15B FYCO1 ADIPOR2 NPAT OTUD4 SLITRK2 PLAGL2 ZBTB21 OSR1 FCHO2 SMAD7 TNFSF11 PCDHA2 IKZF4 PIK3R1 KIAA1671 CENPO COX7A2L OTUD1 MED17 E2F2 SYTL4 CCDC144A GPR157 RGS17 ELAVL2 ZDHHC1 STK38 NBEA RNF150 TAOK1 PHF1 HS2ST1 RPS6KA6 SEPTIN7 SCML2 ZSCAN25 YTHDF3 RAPH1 ORAI1 KIRREL1 CABCOCO1 FHIP2A ERO1B KCNRG PPARGC1B HAUS8 SLC30A7 FOXA1 FAM117A XRRA1 SOWAHC RND3 ARID4B LLPH TRIM3 ZRANB1 CALD1 CMKLR1 SDC2 TMUB2 MPDZ USP32 SLC24A2 PPP6C CHAF1A ZBTB47 NPAS2 TET3 URGCP MXD1 ALG3 NACC2 SHISA6 COL4A1 PLXNA1 RNF38 PTPN4 VLDLR PRRG1 KCNMB3 SCN1A USP37 CNOT12 NRIP3 SLC16A6 ACAP2 SLC39A6 MALSU1 DGKH AP2B1 STRIP2 LRP8 RNF217 SLC1A2 TBX3 RNF13 MMP24 ARHGAP42 EGLN3 UTS2B CERCAM PLXDC2 PDE1B MLLT1 PCDHA12 LRRC20 GPR6 PKNOX1 NFIC PAK3 SLC7A2 USP3 RUBCN ZNF512B TAL1 MBTPS1 CCNJ LASP1 KPNA2 PPP3R1 CFL2 CD226 CDKN1A ADAMTSL2 KIF5A DNAJC15 FSD1L LIMA1 FGD1 PCDHA8 TSKU ELK3 BTBD10 USP46 AK4 LRRC55 ZFYVE16 NUFIP2 HEG1 ANKRD17 PTGR3 CDC37L1 RNF128 FRZB RGMB EGR2 NCOR1 TMEM245 RSRP1 IRF2BP2 IPO7 RABEP1 ATXN1 BNC2 SEMA4B WNT9B UPF3A SMAD1 CELF2 KPNA5 POC1B-GALNT4 KPNA4 SESN3 SCAMP5 BAMBI MKRN1 GPR63 TGFBR2 SYNE2 PPP6R1 ACSF2 ACTR1A CTDSPL2 AKT3 ANKFY1 SNX16 GDF11 ZBTB44 FAF2 ZNF70 EIF4E TSC22D2 TBC1D17 ZFYVE9 KDM2A UBE3C TRIOBP DYNLT5 LRIG1 NPM1 ARID4A ASF1A THRB PTPDC1 FZD4 ST8SIA2 MYO1D SLC16A9 SLC38A1 TMED8 PBX3 HOXD11 SLC25A51 NKX6-1 BRWD1 POU6F2 DYRK1A KMT2A NEURL1B ZNF618 FBXO48 RETREG3 TET1 ERMP1 SCRT2 RAPGEF1 FOXJ3 TUSC2 SNTG1 SLC2A8 IRF1 SIK1 MORF4L1 SLC6A5 BNIP2 NEDD4L WDR82 PCDHA6 TVP23B UBE2B PURB SPRED1 VSX1 CRK MAP7 CAMTA2 VAV2 LDLRAD3 AKAP9 MARCHF1 PRRX1 MFAP3L SALL3 HDAC4 PRRG4 PITPNA RAPGEF5 SLC49A4 ATG16L1 ABCA1 LHX6 XRN1 HOXB13 F3 RBBP7 USP53 RASGRF2 PCDHAC2 SCN2B RNF2 CNN1 EEIG1 RNF145 AHNAK SACS BMPR2 RAP2C PXK PCDHAC1 PLEKHA7 TRAPPC10 VPS13A LRCH1 KMT2C DNAJC16 LMO3 FIGN PLEKHA3 FBXO41 PRR15 CYBRD1 ARL5A ZNF25 TRPM3 BTG3 TSG101 CMTM4 NAGK DDIAS CRYBG3 AMER2 ARL4C SOS1 MYO5B MTMR3 RAB8B CDCA3 USP28 FOXQ1 AKAP13 GPR137B ACBD5 WDR37 LZIC GBF1 BCL2L11 LYPD6 TRIM8 ADAM9 FAM3C RBMS2 CHIC1 OXR1 PRDM10 SIN3B RUNX1 GRHL2 TRIM44 TLE4 FEM1B B3GALT2 STK11 COX8C TENT5C ULK1 BECN1 TRPS1 RARB FSTL4 TBC1D10C SH2D5 ZFYVE26 UBE2QL1 CCDC71L MCM3 PDGFRA ELOVL6 RRM2 ARHGEF3 GMCL1 PTPN3 SLITRK3 WIPF2 TMEM131L GXYLT1 OSTM1 JAZF1 YPEL2 RNF4 ZNF703 RASD1 VEGFA SH3BP5 TOPORS GATAD2B SMTNL2 RASGEF1A DEDD AHCTF1 UGDH SLC41A1 TNKS2 WNK1 PCDHA7 SUCO CYP26B1 HAPSTR1 KLHL8 ERI1 SNTB2 FOXK2 MTF1 TIMM17A SINHCAF IL6ST ZXDA UTP25 KIF23 MAPRE1 UBE2Q2 SFXN5 TMBIM6 BCR SRI CPEB3 POLQ FNDC3B SESN2

Column: 40364_2021_317_MOESM6_ESM.xlsx-miR-22-3p-Target_gene
Caption: predicted mRNA targets of miRs identified in the models is shown in Supplemental Table **6**  Additional file 6:
Genes (612): CCDC71L BRWD3 DPM2 KCNE1 DNAJB5 TBC1D12 KIAA0319L FBRS EP300 MMACHC HCN4 PTGIS IL13RA1 CDC6 EDNRA CADM1 PLBD2 FAM53C MAGI2 UBE2O HNRNPH1 PPP1R9A CNOT1 MEGF11 NPNT SLC16A14 SMG7 VPS13B CA7 RBM15 CCNJL MTF2 MPPED1 SLC2A12 ERI2 PER2 NTRK2 SH3PXD2A LRRC1 ANKHD1-EIF4EBP3 TIAM1 PTEN FUT9 CASP10 ZBTB47 MAPK14 SMLR1 ACVRL1 ESR1 MOCS1 MYCL CNTROB IL6R KIRREL3 ZNF618 PRR14L ALDH5A1 SEC23B USP37 ERBB3 LRRC73 NYAP2 ZNF704 VEZF1 MED19 HUNK LIN7C CISH PRELP VASH1 SH2D1B GFRA1 PHACTR4 YWHAZ AMMECR1L GPR107 PRDM16 ZNF827 SNX21 STK39 IKZF4 KAT7 TMPRSS11A MIER2 IRF5 CENPV KMT2A ARHGEF26 ETS2 NUS1 FMNL2 ITGA10 WNT1 DDIT4 STK26 DEUP1 ITGB3BP ENO1 PLEKHA6 GPAT4 WRNIP1 TP53INP1 RGS3 CACNG3 DGKI SLC7A7 MAP3K12 DLGAP2 MAPK10 ADAMTS5 CELF1 DAW1 CCDC149 RGS2 AIDA KHDRBS2 PIP4K2B CAMK2G WSCD1 RAP2B KLF7 ADNP FOXP1 RGS14 HERPUD2 TADA2A PPM1L PAIP2B CNOT6L MTDH ERBB4 CYTH3 CCNT2 SCAMP1 TP53 HOXA4 WARS2 DNMT3A TCF23 PHF12 MCAT ASB14 SUSD6 PHF8 BIN1 MTHFD2 MEIS2 ZFYVE9 CAPN1 IP6K1 TMOD3 DNM3 CDX2 UBALD1 GMPPB ZDHHC16 GABBR2 LRRN2 SEC22A RAB3C ARHGAP26 CLIP2 HDAC4 LRRC40 WDFY3 LRCH1 GHRHR RPL14 RMDN3 PLAGL2 SFMBT2 GATM RNF215 DNAJC16 AKT3 PPARGC1B MEX3A SACK1F IFFO2 DPYSL3 PFDN6 ZFP91 CREB1 TGFBR1 PDK3 KCNK10 ONECUT1 SCYL3 AIFM1 CAMK2N1 NTNG1 RAB5B FRAT2 ZBTB16 CRACDL NHP2 WAPL CUL3 CTDSPL2 PER1 MAPK8IP3 SIRT1 H3-5 LAMC1 ZNF706 TTC31 THSD7A LRMDA CD72 GLDN SNAP91 PHF13 SNAI1 NFAT5 CIITA CDC14A EMX2 EDC3 C6orf62 SLC6A17 USP8 TBL2 TNKS2 SLC35F6 EIF4EBP3 ACVR2B PURB KAT6A EPOP STYX CTIF UBD RNF150 SLC26A9 KCNH1 PDE5A EPB41L2 PIANP ORMDL2 ARHGAP27 GPR37L1 DUSP16 CSNK1A1 FMNL3 NUDT4 LTB4R HIPK1 RPH3AL SLC24A4 SLC24A2 TACR3 AGMAT CERK ATOH1 HOMER1 KCNE5 EMILIN3 CD207 A4GNT SEPHS1 PALD1 FOXD3 ICOSLG CEBPD CDH5 GALNT3 RCC2 RHOC GRM5 MICOS13 SLC9A1 UNK TNRC6B OLFML2A SNX18 CNP SP1 ALX1 MTHFR SHISA9 CCDC152 CHD9 BTG1 EHD1 C17orf58 KLF6 RAPGEFL1 VASP NPAS3 CADM3 PDIK1L FBXO41 ZNF652 USP47 ARHGEF12 MAT2A C1orf21 MON2 CBX6 APBB2 AMOT TOM1 H3-3B SZRD1 ZBTB39 RFXANK MFGE8 TEF WFIKKN2 THPO QSOX1 GBA1 UNC79 CGNL1 KDM6B DBNDD2 BCL9 NR3C1 PDZD4 TMEM164 KCNK12 PTPN9 CDK13 CENPB FTL TYRO3 SKI F2 PHEX SRRD ZNF740 N4BP3 DPY30 SPTLC2 PNISR JADE2 KHNYN BRSK2 DDRGK1 MYO1A VSNL1 CSF1R PACRGL CCN1 CARMIL1 CLIC4 KIAA0040 PTPN1 TRIB2 TP63 BLOC1S1 RCOR1 TTC9 AK2 SAMD12 AGO1 KCNMB4 HAUS5 FBXO34 OGN STX4 SMIM12 SMAP1 CFAP36 ARMC5 STAG2 OTUD7A CCM2L TGM6 EPC1 ZNHIT6 TBC1D16 SEC14L4 TMEM33 WASF1 ATP8A1 FTO ASCL1 ACER3 VPS53 ANGEL2 MECOM CACUL1 RASSF9 CASTOR2 EYA3 CBL HNRNPA3 ACVR1B FOSL2 ZNRF2 SORCS1 WDR82 BCL9L USP46 CATSPERG PLCXD3 NBR1 RSU1 ZCCHC14 FBXO46 GPBP1 SLC39A2 WDTC1 TNFSF15 KAT6B FBXL19 PPP1R15B SOCS2 ARPC5 RBFOX2 PRCP DGKE ADAT2 PAX6 COPS7B C5orf24 PWWP3B NAA20 KCTD10 ZNF609 MALL NRAS RASL10B RPS3 LAS1L FZD8 FBXW7 TTYH3 ARRB1 ALG9 ODF1 CAV3 N4BP2 MPZL3 ASB6 TUBB6 STUM IL17RD PCGF5 PROX1 MR1 INO80E LZIC ULK2 KAT5 NAA10 EZH1 MYCBP RIMS4 DNAJC27 CNKSR2 GJA9 IL31 NOL4L OLA1 ZNF106 MACROD2 TAGLN EXOC5 OSM SEMA4F UGCG METTL15 PDAP1 TNFRSF1B SYNE1 MAX FAM89B POM121C CABP7 PRCD TRPM7 ARHGAP9 SPOCK1 SV2A B4GALT5 SOSTDC1 MPV17L TBC1D2 FBN2 NET1 CAMTA2 RSBN1 NECAP1 CAVIN4 DPP10 SATB2 LSG1 MED28 WWC2 CIAO2A SRSF10 ACLY RPS9 BAG5 TPM3 ETV1 TMEM229B TESK2 RUNX1 PTGS1 CCDC47 WNT10B CAMK1G MECP2 RGP1 TLK2 SLC35E4 PDS5A EIF4EBP2 SRL STOX2 PDSS1 FSTL1 MANEAL RIC8B CALCR FNBP4 DOK7 SGSM2 CPEB1 ANKRD52 MTMR2 GATAD2B NCMAP TUB KATNIP FBXO45 QTMAN SLC2A1 MYO9A ZMYM4 DPF2 PRKAR2A PAFAH1B2 SLC7A2 IPO7 SLC6A1 TRIM67 PCNP FBXL13 JARID2 MXD1 BATF3 TNFRSF13C NXT2 CSRNP3 NXPH3 RPL36A-HNRNPH2 H2AX UBE2N NFIB GTF2B LIF TMEM50B ST8SIA4 SRCAP ADAM11 PPM1K NCOA1 HNRNPUL2 TRUB1 PRPF38A POGK CYRIB SNRK AP1S1 THRA CLPB NOP9 ELOVL6 PADI2 NCBP3 KATNBL1 MSL2 LPP GRM1 HIF1AN CHD7 MMP24 RAPGEF1 TET2 ITGB8 THAP1 IGF2BP1 GLIPR2 PHC1 FASLG UNC5D SLC48A1 KDM3A PCDH1 FAM117A MMS19 GPR161 SH3KBP1 ANKRD13A ABCG8 NFYA CECR2 ZFP36L2 TMED4 GARRE1 MAPK1 RNF44 RUBCN TCF7L2 SLC16A2 LGALS1 PALM FEM1B

Column: 40364_2021_317_MOESM6_ESM.xlsx-92a-3p_363-3p-Target_gene
Caption: predicted mRNA targets of miRs identified in the models is shown in Supplemental Table **6**  Additional file 6:
Genes (1031): VPS54 RABGAP1L BCL9 HNRNPA0 YIPF4 ERBIN ANGPTL2 ZFPM2 CXCL5 ATMIN ADCY3 PITPNC1 KLHL3 SNX13 DDX3X NECAP1 RBPJ DUSP1 PRDM13 C2orf69 N4BP2 CCT6A DDX3Y GDF11 FST CDK16 DUSP5 UBE2G1 CDH19 TOR1AIP2 NIPAL1 ACTC1 WASL MOAP1 KIF5B ADAMTS9 STRN3 REST RBM27 ZFP91 DDHD2 WWC1 KMT2E MRS2 GRM2 AKAP10 TAFA1 CHRM5 NBEAL1 ZDHHC21 CALM3 HNF1B ZDHHC5 UPF2 ZNF385D DDI2 ZDHHC3 GPR158 LMTK1 ELOVL6 FUBP1 LRP1B KAT7 CHST1 PLEKHM1 BMPR1A NKPD1 HIPK3 ARID1B KLF2 GOLGA4 ASTN1 FBXO41 PCDH10 ANKIB1 CADM2 PDP2 FMR1 ANKRD44 MORC3 KALRN BTLA NSMAF CALN1 GOLGA7 NRAS GNAQ SYT1 PCDH11X POFUT4 RAD51D LRRC8B RGL1 FOSL2 TBC1D8 KLHL29 PIP5K1C CACNA1I NECTIN1 SDC3 PGAM1 GRIA1 NR4A3 PDCD6IP PPP6C RAD21 RHPN2 ZNF496 CPLX1 CAMK2A ACAN CPEB3 ARID5B KLF4 CELF2 DCC NAA15 ATP8B1 PALLD DUSP10 CFL2 SMAD7 GOLGA3 GRAMD4 SLC44A1 TBX3 MFHAS1 ANK3 ATRX FBN2 MYO5A CLEC16A DAAM1 TWF1 ANKRD13C ATP6V1B2 ADGRA2 CLIP4 CCNC RASSF3 PLXDC2 ARRDC3 GLYR1 MAT2B ENTPD4 MAFK KIAA1549L RFX1 STX7 TMEM184B PLEKHB2 LIN54 NEDD4L FBN1 TBX20 DCAF10 CCDC186 KCNJ3 STRN ZBTB10 NEFM INSYN2A BMP2K GRID2 TMEM50B REXO1 EVX2 NRK PRDM16 ZFYVE21 ZDHHC23 TMF1 VPS13B RANBP9 PCOLCE2 ELOA GPC6 EFR3A SOX4 DCLK2 PTPRK ARHGAP29 RGS17 KLHL14 TULP4 SLC12A5 DDIT4 GAS2L3 MARCHF3 ADAMTSL3 ARRDC4 JADE2 REV3L NACC2 RAB3C ARFGEF2 RYR3 LATS2 HIPK1 JPH2 CASD1 SETD1B IBSP GNS ZNF512B BMPR2 PPM1H SETD7 CPEB1 TMEM200B GREB1L KLHDC10 MOB4 MARCHF8 UBE2Z ANP32E FNBP4 SAR1B KCNK3 AIDA MITF EIF1 KCNN3 HERPUD2 PDE3B ACOX1 MTF2 ITGA6 E2F3 VPS4B DKK3 FREM2 GOLGA1 CXXC4 ATG14 GRAMD2B ZBTB40 DOCK4 NCOA3 PTPRD CSMD1 SMG1 SIRPA NUDCD3 HSPE1-MOB4 SLC9A7 DBT STARD13 GPATCH8 BLOC1S5 EBAG9 DIRAS1 FOXN3 GLCE FAM76B KCNA1 PITPNM2 PANK3 HOXD10 MTHFD2 ELK4 SMIM14 CXXC5 RBFOX1 DENND4C H3-5 NHLH2 DNAJB9 IKZF4 ADGRB3 PDE10A CDC42EP2 PAWR FARP1 PSMD14 OTUD4 CENPP OSER1 S100A2 ITPRIPL2 PEX3 BAZ2B BCL2L11 QSER1 GXYLT1 CASKIN1 TOB1 H3-3B ZCCHC2 TPBGL ADAM23 NPTN KCNK10 SESN3 PIK3R3 RAB8B CD69 DPP10 SNX2 MBD2 SOX11 GRIK3 CHGA PTEN SYNDIG1 RNF180 TMEM143 DESI1 AGGF1 CDKN1C EN2 TUB GAP43 DLG5 SESTD1 SLC30A7 KLF6 FHL3 SORCS3 MAPK8 BCL11B RSBN1 CEND1 SKOR1 NFAT5 WRNIP1 CNEP1R1 TNPO1 PER2 ST6GAL2 NLK CHCHD10 FKBP1A SOBP FAM135A PROX1 USP28 RNF141 POFUT2 SYNJ1 EIF5B SPTBN4 PPP1R12C PRDM15 MYH9 UVRAG CDC42BPA KCND2 CNTN4 LIN28A PURG KLHL18 PIK3AP1 NOMO2 BICRAL ABHD13 DCX PRKAA2 PPCS CDC27 ITGA8 G3BP2 CNIH1 LMO2 NOMO1 BLTP1 DOCK5 GOLGA8R MYO18A DNAJC27 FHIP1B BMP7 ZBTB20 NETO1 FCHO2 TRPC4 ALKAL2 NFATC2IP TRAK2 PPARGC1B HAND1 CPEB2 PLD1 SLC12A2 RPL15 NUTF2 NOVA1 TRAM2 SLC39A6 TMEM255A AGO3 NRF1 KMT5B PRSS12 MINAR1 TRIM33 C6orf62 PIKFYVE HAS2 PDS5A EIF5A2 FSTL1 PRKAR1B EPC2 MYT1L KBTBD8 GRK5 ADRB1 RNF38 CLDN11 WWP2 ARMC1 MTDH TBC1D19 CEP350 ZNF287 NEURL1B PHLPP2 EFR3B HOXC8 P3H3 PDXDC1 ZNF827 MMD PRRC2B TTC28 PTPRG VWA5B2 OXSR1 SEMA6D RPS6KB1 RBL2 GAA NRG1 TENT4B SLC25A16 CPEB4 COL1A2 NOVA2 PTGER4 LRRC4 SLC32A1 RAP1B GABRA3 SLC17A6 GATAD2B SRPK2 PITPNA MGLL NSF FZD10 SP1 PEAK1 ASB7 PAX5 RIC1 TOP1 TENT2 CACNA1C SLC2A3 RNF44 GOLGA8A CHMP7 USP36 KIFBP CSMD3 GFPT2 B3GALT2 SUN1 FNIP2 METAP1 ARHGEF10 CASK TTPAL HERC3 ROBO2 RASSF2 FAM20C TTLL7 ERC2 ZNF654 ZBTB18 EGR2 EZH2 PDS5B ITM2B HHIP NPC1 GATA2 STYX SLC45A3 SIK2 PCDH1 SLC25A36 KIF1B MS4A2 NFIX TMCC1 SLC7A11 PDZD2 ERGIC2 TMED5 KDM2A TENT4A FAM117B ARHGEF17 UBR1 LRATD1 GID4 SKI FKBP14 OTUD3 SNAPC1 ELFN2 RNF150 DSCAML1 ANO8 TSC1 ZNF451 CTTNBP2 TFAP2E SCUBE3 FBXO33 STX17 ATP2A2 PIK3CA IQGAP2 HOXD11 DYRK2 PCDH20 EIF4G2 PDHB ZNF652 LBX1 GAN PLEKHA1 ZFHX4 LPP QKI FRYL MYO1B FNDC3B AFF4 TEAD1 SELENOT CREB1 XRN1 SLC6A1 TAF1 SCRG1 ALPK3 USF2 BSN DCP1A SLC24A3 C11orf24 ALX4 HYCC2 PDE8A NPNT ATP7A ZNF469 SPOCK2 SCN8A JOSD1 DNMT3A ZNF521 SEMA3A NF1 PTAR1 TEX2 ATXN1L KLHL11 SPHK2 GOLGA8B PHLDA1 TWIST1 SNAP91 GPR173 JARID2 CBLN4 TRPM3 ESRP1 TENM1 FOXP1 PIAS4 MOSMO CACNA2D1 MRPS25 PLPP3 TRIP12 BSDC1 KIF3B TGIF1 RNF157 TPCN1 WDR37 INSYN2B RFX7 MBOAT2 SOCS5 RPS6KA4 MIER3 CDC42 GALNT7 PAX9 DNAAF9 TOB2 PAXBP1 GIT2 RASAL2 CHST7 CENPF FGB ATOSA PAFAH1B1 TCF21 ADAM10 SEL1L3 PLEKHA6 GRAMD1B DSTYK FNIP1 LURAP1L RNF166 NOTCH1 ARPC2 GPR180 PNISR IBTK SDK1 DAB2IP DNAJC30 SP4 AHCYL1 BAK1 SLC4A10 RNF4 PEX5L NAA50 CIC YWHAZ NEGR1 SLC2A14 MEF2D AIFM1 AFF3 LRCH1 SATB2 SGK3 HMX3 SNX30 MTF1 GIGYF2 EXOC5 CHD9 HNRNPU CACNA1H CILK1 HECW2 TMEM87A RAB14 SPRYD4 CTNNBIP1 ZNF148 COG1 LHFPL2 RAP1A PRPF40A SSBP2 LRRFIP2 FOXN2 MED29 PCGF3 RIMS2 PIK3CB CPLX2 USP45 PHTF2 SREK1IP1 MYLIP CCNE2 AZIN1 CLGN EPG5 NOL7 PAPOLA LUZP1 NFIA PCMTD1 GOLGA8J NFIC SLC16A10 CSRNP3 CLK3 IPO5 INAFM1 UBE2W ING2 XKR7 LONRF3 LDLRAD4 SLC9A2 ZFC3H1 CERK SBNO1 PARP8 HERC2 PCDH11Y APPL1 ARK2N IRS2 C8orf44-SGK3 TCF4 NF2 ZFHX3 TFDP2 ZNF532 SFMBT2 TAGAP ACTR3 PLEKHG3 DUSP6 FRY TEF CREB3L2 KLHL31 UBASH3B CCSER2 CAND1 PTPRJ TMCC3 FOXG1 HMGA2 HDIP1 SGPP1 CEP41 DACT1 RRBP1 SLC25A51 NUCKS1 SMAD6 NCOA1 DCAF6 CBFA2T3 DPP8 MPP1 NAV3 ARF1 ABI2 PWWP2A RBPMS2 BAZ2A TBL1XR1 RRN3 CUL3 AURKA OAZ3 ASPH CRACD PKDCC ADO SEC31B ZBTB46 RAG1 NIPBL AQP2 ATP2B4 CHRM2 EPB41L4A ZNF804A NEFH BTG2 FAM133B SH3PXD2A NSD3 MAN2A1 DOCK9 RAB3B LCOR DCAF8 SLC30A10 DSC2 DNAJB12 FBXL17 NUP43 TNRC6B PPP1R9A PPIP5K2 LRRC20 TBC1D30 ZC2HC1A GLUL MYCBP2 GOLGA8O RNF11 USP44 COL27A1 KRT1 UGP2 TTBK2 ITPRID2 PMEPA1 EPS8 PPP1R3D ZNF385B GRHL1 MIA3 ATL3 TRIO POLK TENT5A HAPLN1 RORA WDR81 MARCHF4 LRRC1 ADM ELOVL4 GPM6A NUFIP2 RFX3 KCNC4 BACH1 ITPR1 WDFY3 CRTAM FBXW7 DOK5 DCHS2 ADAM19 DLGAP2 FAM110B OSBPL5 IKZF2 ZBTB34 SLC24A4 SLX4 HOXC4 GPR137C ANO4 FAM110C SERTAD2 SLC37A3 CHSY3 CCDC71L AIFM2 RUNX1T1 MCOLN2 SOSTDC1 ATXN7 PHF3 MLLT10 ZEB2 GOLGA8M SNAI1 SYT2 ITGAV HIVEP1 HOXC12 SERTAD3 KLHL15 KPNA5 NXPE3 SBK1 DMP1 ADAMTSL1 TRAF3 AP5M1 NEO1 DMXL1 CNOT2 EPHA8 AXL SOCS6 SFXN1 SIK1 MOCS2 SLC45A4 ARPP19 SRPRA PCDH7 SMARCA5 PTF1A KCNH1 ATXN3 NKX2-3 CDK5R1 UNC79 RBFOX2 NOL4L HCN2 ESRRG COL5A1 HEG1 GPRC5A TACC2 C2CD4C FBXO28 MARK1 KAT2B GLRA1 USP31 NSG1 DPY30 LYST MBNL3 ITGA5 ARL5B EOMES PDZD8 GRM7 C5orf24 FAR1 PAIP1 HAND2 COL19A1 IMPA2 SMURF1 VCL TCHP FHL2 SLC4A8 MAP2K4 RGS3 XPR1 SDC2 C21orf91 HAS3 DUS2 UBXN4 MMP16 FXR1 LMBR1L TGFB2 SETD5 ATXN1 ATP11A C11orf87 ASXL2 FRMPD3 TBC1D12 NKX2-4 TTC14 EVI5 SLC25A32 MTMR9 TRHDE XYLT2 CNNM4 KLF3 SNN EDEM1 COPS2 DENND4B BRMS1L TMEM229A CDCA7L JMY CCNJ GCLM IDH1 RBM47 NPAS3 NSMF TFAP2A GATA6 ASPN ABL2 STAG2 BCAT2 DRGX ZNF597 STK39 AP1AR STAU2 HECW1 CCNJL INSIG1 ENTPD5 FAM81A ROBO1 PRKAR2B FMN2 SLC1A1 NFYB AARS1 FOXP4 FHIP2A MYLK NFIB HOXB8 RNF10 NCKAP5 SLC38A2 ZNF804B MAP1B DTX2 PAX3 FRS2 MSRB3 INSL5 TSSK6 FBXO32 S1PR1 SH3D19 TECPR2 SSBP3 SORL1 RAB23 PRKCE PPP1R37 DAG1 PIP4K2C AFF1 TTC9 FOXP2 CEBPA SLC9A1 PALM2AKAP2 FASLG TRIM36 MACIR ARFGEF1 IGFBP7 PRKAB2 PPP1R12A SHOX SIM2 CD2AP MAP4K2
